Source: Rummagene, which extracts columns of genes from supplementary tables. Genes are given as human symbols even where the study used another organism, and not in the table's order.

Genes (1982): SLTM CCDC186 FPR2 CYP4F22 SENP2 TLCD3A CNTNAP5 KRT76 ARAP1 NT5C2 MYO5B MRM2 IL6R ATP7A ACVR1 DGAT2L6 CYTIP SH2D6 RBFOX2 SLC4A1 CHRM4 MON2 TMEM132D VSIG4 RHOBTB1 LPP ZNF407 HAAO DIAPH2 ITIH3 ERAP2 MAGI3 ARHGEF5 FAM47E SNX1 CD164L2 DTX2 PEAK1 KRT26 INCA1 CYP3A7 ZNF182 DHX34 ITGB8 STAT5B DOCK10 ORC3 MMEL1 SPATS1 MEGF8 SMAP2 DYNC2H1 SLCO1B3-SLCO1B7 ANKRD24 GPR52 NCAM2 LPL ADGRE1 EDF1 HLCS CNKSR1 GOLGB1 MFSD2A MBD5 PASK SPSB3 OSCAR BCAR3 CABCOCO1 PCDHGA7 DPP3 GPD1 RPS6KC1 RHAG ESPN TMEM131 CELA2B ZNF732 DCST2 CYP2C18 TGM5 CAPN12 KRT37 KIAA1217 CPEB4 KIAA0753 PPP1R9A SENP6 PHF12 GALNT9 CNPY2 TNFRSF25 PINX1 FAM234B PPP3CA GSDMC UNC13D RCC2 TRRAP TAF3 OSBP2 KRTAP26-1 PXDN FMNL3 ACLY DTHD1 OGDHL ARHGAP35 PLAT CDH26 MYBPHL SUN2 ZNF660 SNAP91 NRCAM CENPC BEST2 MAPK4 HK2 SLC22A24 HELQ H2AC17 DEPDC5 CREBBP LRRC8C DUOX1 MTMR7 PLOD2 ENTPD7 ZNF185 PANX3 CYP2A13 SLC7A8 RSBN1 CCDC160 KDELR2 MAL HTR1D MPDZ PTPN14 MPPED1 PLPPR1 BLM TAFA4 CDK6 SV2B RXFP2 TRAPPC9 TGFBRAP1 SACK1A NOS2 SLC6A1 LCMT1 PTCD1 PCNX1 MAP3K13 HDAC5 MRPL1 ZBED11 POLA1 ABCC8 UPP2 UNC50 MYOC RRN3 BZW2 SLC6A20 SLC27A2 PROM2 DKK3 ADD1 TMTC1 FAIM NEGR1 NTRK2 RSPO3 MDC1 COLGALT1 GAS2L3 FCGR2B MOCOS SERPINB5 AIFM3 PPP6R3 KIAA1549 NEDD4L NUMBL RAPGEF6 SH3PXD2A CELSR1 ADAMTS9 TMEM201 PCYT2 SLC15A1 KLK6 TSEN2 CFAP58 SPATC1 ROBO3 GLRA2 DNAH9 MET POMT2 ZNF862 FCRLA RFPL4B RMND1 ELN ATP2B1 UBL4A DDX4 PEG3 KYNU ACTR8 ADGRD2 KNCN OLFML2B MOV10L1 HERC2 ATP13A3 B3GALT1 GDE1 GDF7 ARHGAP11A SLC6A14 SAMD15 HRNR WT1 PTGER3 FKBP15 PCDHA12 ZSWIM8 GOLGA6B MYO9A SLC19A1 PPIP5K2 TEKT1 PCDHB5 PLCXD3 HAPLN1 RAB31 FHOD1 MACF1 POMGNT1 SLC35B1 SEPHS1 ATP10A RASGRP3 CNOT3 IQGAP3 EIF4G1 NT5C1B ADAMTS6 IQCF2 CNOT4 POLD1 CEP135 MARVELD3 ZNF334 COL28A1 CHPF ANO3 SORCS3 SH2D1A DAB2IP MED10 KRTAP24-1 SLC16A2 MYBL2 PDLIM3 KLK13 CHD8 KRT23 KCNK17 ATF7IP PHEX LTN1 ANO9 PCDHB12 OR2T2 CDK14 TP53 CCDC91 FMO3 TPRN FUT3 PHLPP1 ITPRIPL2 ATF1 SARAF PGGHG KDM3A CEP112 PSMB5 ESX1 NOL9 CACNA1G TTN MVP ANAPC11 NCKAP1L MAP3K7 KIF21B MLKL CD9 MFAP3L GPSM3 COPG1 NOTCH2 IDUA IFT70A WDR35 ASB4 TEP1 OR1J1 PRKACG CCDC171 ADAM9 ZNF236 ACADL TRPM2 NPLOC4 MYH4 SVIL ACTL7A COL4A5 OPN5 EPHB3 CAMK1G SNX6 DNHD1 CNTN6 KRT27 TULP4 KLRC1 CPO DCHS2 ABHD1 RAB40AL MFGE8 MAST2 DNAJC21 OR52B2 CDK5R1 FSHR DENND1B FLNA CST2 CSTF1 TENM2 GABRR1 MYH14 CFAP74 MTOR GPR39 FGFR2 SLCO1B3 ZNF600 OR8S1 SHROOM2 KRT75 KPNA7 DBN1 GGCT VSIG10 HERC6 STARD9 PCDH11X GAL3ST1 LIFR OBSCN CHD2 HPS3 RBMXL3 INTU A1CF AMER3 LMO7 ZNF836 DDX46 DLGAP1 APBA1 MRPL45 ATP2B2 VCAN HECTD4 SAMD11 CDHR1 ABHD5 NEB MDN1 GPRC5C PDIA2 LHX9 ARHGEF28 GPR4 RAB5C SLC24A2 MSLN HEMK1 AFAP1L1 SETD9 DLGAP3 OGN UBA2 NSD3 GOLGA3 PRKN JAKMIP2 ZNF215 SPATA46 TNFRSF18 CPSF6 OR11H1 MYO5C PLEC EBF2 MSI1 FAM135B SLC22A7 POLR2A PRDM16 PIK3CD CPNE3 NCBP1 PEX14 ESF1 TSSK3 ARHGAP30 MUC17 NOXRED1 CENPV GDAP1 ZNF230 ANKAR LIPG ABHD12B ADCYAP1R1 SLC71A1 H1-8 KMT2C ANKRD11 PDK1 NOD1 RYR2 MEGF10 USP9X JRK REV3L URB1 COL4A6 TSPYL6 MARCKS VPS13B SLC9A2 GRN GLOD4 PTPN11 CHGA MYOM2 PDIA5 ALDH3A1 TRIM29 IFIT1 AGAP1 SLC30A2 CARS2 IL16 PGAP2 JMY KCNH4 SYT10 ISL1 NBAS SPRY3 PLCXD1 RTTN BMP1 SCLY DCHS1 WNK2 MEIOC MED12L GRHL2 CDCP1 LNPK GCA ADGRD1 BTNL3 SETD2 CPLANE1 USP24 LARGE1 GEMIN5 HGSNAT CCDC124 MINDY1 PHACTR4 LIPF IL12RB2 IL5RA UBAC1 SCN8A GLIS3 ADAMTS5 ARHGAP33 RHCG CBX8 TMC7 ZKSCAN4 RFC3 CDC27 TENT5C MAN2B2 LRGUK ATP7B TAS2R41 NHSL2 TRPC3 TMEM163 NSL1 NR2E3 ALK NOX1 CSMD2 SLC23A3 LOXL3 CARMIL3 VPS26B COL5A2 PPM1M SLC1A7 TTC39C SLC44A2 DBX1 MYO15A ZFR BRD1 ZNF827 CLVS1 LPIN2 FRAS1 TP53BP2 TGM4 ARHGAP20 PCDH18 GNAQ ACVR1C PRRG3 LRRTM4 MLPH ZNF620 YIF1A CARD19 OR6C65 OGFOD1 OR13A1 NOD2 RYR1 WNT10B CROT FHL3 ABCF3 DYNLL2 DROSHA OR5A2 CHRM3 DIPK1C CATSPER1 EPHA7 LCOR ZNF98 PTPRG PHLDB2 VWA5A TTBK2 CCDC43 TECTA ACSM4 NIBAN1 SELENON PCDH15 BLTP1 BLID CCNE1 MSANTD3-TMEFF1 PARG FGF2 NDUFS1 GANC NR6A1 MSH3 CYP19A1 SQLE SLC12A2 LOXL2 HPX POU5F1B OR1D2 MYO1A CLSTN3 ANK1 NAA11 IRS4 TMEM131L TMEM154 HMCN1 GK2 RPGR CREB5 WDR27 NDNF MAGEC3 RNF186 KCNC3 GCFC2 ACAP3 SSTR4 ST3GAL5 CCT7 DPY19L3 NAT1 AGBL4 ITPK1 APCS GBP6 DUSP18 MTUS2 WDR17 USP54 SLC35D1 USP35 ZNF821 SLC4A11 C1orf159 LRRN3 MMP21 STAB1 COL18A1 TPTE2 RNF222 ATP11B CSGALNACT1 RRAGD CDK8 SOX5 FAM124A POM121L2 PCDH7 CPS1 ABCC3 FAM111A ADCY4 COPS2 PRKCQ PRIMPOL VSIG1 LAMB2 DSG4 PAX5 CPXCR1 LCN8 HPS1 DNAH3 B4GALT3 ADGB WSCD2 MIER1 ITPR1 CEPT1 ACOXL MTA1 FAT1 NOBOX MYH11 TROAP TAS1R2 FRMD4A TMEM132C PDS5A ADRB2 ZNF536 NEDD9 COL4A4 DOP1B POLRMT TBC1D22A NLRP5 DNAH5 SETD1B CUEDC2 ABCA3 BPIFC KCP PLXNA4 ITSN1 NIT2 QPRT SCAF4 FBLN5 AKAP17A TRIP4 MYOF BCL2A1 TRAK2 PCDH12 PKP2 GRIA2 CHD5 HLF CSF1R BORA VPS11 CDCA4 LRP1 AQR HSD3B1 MXRA5 ST14 KCNA4 MMP13 CRLF2 ZNF514 RNF208 NSUN7 IL15RA ZNF99 SPAST COL6A5 STARD3 C12orf56 PAFAH2 SPEG PTPRS COL5A1 PSKH2 PTPRN MTHFD1 OR4P4 GDF1 CACNA2D4 RMND5B BCORL1 CNNM3 EMCN RLIM TTC17 BRWD3 LRP1B STRA8 PRR21 SAP130 WAC WNT7A ENPP1 EXD1 ZC3H4 ZNF883 SNTB1 UPRT KHDRBS3 HOXA5 ERN2 TNKS2 CMA1 LRFN2 NAA16 C5AR2 FN1 KALRN SACM1L MAPKAPK2 SH3TC2 WDR33 STRADA TBATA RELCH NIPBL EMILIN3 PCDH17 STAG2 SUPT6H KIF1A RBSN ATP11C NPEPPS IQCB1 SLAMF6 BCAS3 COL11A1 FBN3 FANK1 CEP290 SPAG8 TGM1 NDUFS2 CPEB2 CRLF3 TEN1 RLF KRT25 DUSP11 NPNT SPEM1 GCM2 AHNAK2 ADAMTS18 KNTC1 CEP192 MNMIP1 PPP2CA ABTB2 MIA2 GKN1 NMU TUBB2B DSCAML1 TTC7A SLIT3 SLC1A4 DRD3 ACR SLC28A2 NPHP4 PRND PTH CCDC39 ANO4 ADGRF5 PLCB2 ANLN MNX1 SWT1 FIRRM BDKRB1 SPTBN5 PRPH2 COL2A1 CLASP2 OR51F1 SLC16A6 PCDHGA5 TSHZ3 TMX2 ACAD9 ZNF480 ADAMTS14 MIGA1 XPO1 SMARCA4 LAMA2 ARHGEF16 HOOK1 CD109 CSPG4 STAB2 ENTREP1 NEDD8 MYL7 MARVELD2 SLC5A11 PDZRN3 HAVCR2 RAD21 ZBTB7C KDM4B ARHGEF38 CNOT10 CASQ1 ZFYVE27 DRD2 MAP3K12 ANXA5 LANCL1 DUOX2 IPO9 DNAJC7 ZNF589 BTK BMPR2 AXIN1 RILPL2 ANKRD27 DNMBP PARVA SPARC CDK13 FAM186A LCLAT1 AGBL1 COL6A3 SYT13 PRPF8 PHTF1 CA11 KIF4A HOXB3 BPNT1 COL10A1 TTLL4 ABCC9 STMN2 HCCS CA2 PRSS50 DMP1 CYP27A1 CNTRL TREM1 AFAP1 KIN SPANXN2 ARHGAP8 FBLIM1 FREM2 CENPE PCDHGA6 ALG13 RC3H2 ADGRG4 CHID1 MUC6 CELSR2 TICAM1 PRKAA1 APBB2 MTX2 TBC1D8 VSIG10L MYO9B ZNF211 MDGA2 EMC1 EPDR1 PWWP2B PDZD2 UBR4 AHCTF1 DYRK1A TNR ADD3 GUCY1B1 VPS35L VRK2 ANKS1B GREB1L STK11IP MYEOV STX4 TDRD12 NBEAL1 FAM194C TMEM79 SOX9 ATF7 CCDC50 KIF13B EIF5AL1 ETV1 ZNF793 UQCC1 MEI1 ABCA7 PCDHB4 STAG1 CLEC12A MYO18A GALR1 POU4F3 ING3 NCOA7 GRB14 POTEG CDK16 ABTB3 SERPINB7 PRKAG3 NOMO2 SNRNP200 YTHDF1 MBD6 RGN MIEF1 MAP3K4 FAIM2 FOXA1 POU2AF1 LONRF3 RIPK3 SCAMP3 IKZF1 SLC24A5 LCN1 MUC16 PRPS1 TBC1D2B SP110 MEIS3 TFF3 FAM20A UNC80 GIGYF2 TDRD5 PCDHAC2 ZNF257 BRD3 LRIG2 MARF1 PPP1R12A SPTBN2 EVC2 DRAM1 SIM2 CNOT1 MMP15 SERPIND1 ITGB4 PEG10 ANK3 STX3 MTM1 MAB21L4 KANK4 LAMB1 TRIM66 NAA35 RUNX1 EPB41L4B UBE2H KBTBD7 REG4 IRF2 USP13 ADCY2 SART3 MORN1 ZEB1 HCRTR2 XPO6 FBXO27 CCDC93 XYLB SGTB HIC2 CAT ZGRF1 CAMSAP2 NRXN3 SPATA17 GLB1L2 PARD3 MLH1 NRP2 ADD2 DUSP8 PYGO2 SEC23IP ALOX12 LRRC25 NMUR1 DRC4 SGCZ RFX6 WDFY3 MID1 PRSS54 SLC4A10 PRICKLE1 C1QTNF5 PIP5K1C C1QTNF2 OR10AD1 BSN ADGRG6 TRMO NEK10 GRIN2A METTL16 ARL4D MAP3K15 MC3R CHD7 CPA5 GDA LY75 DHRS9 CFAP45 CEP76 ACSS2 TTC28 CDH6 TLN2 KDM3B SS18L1 TNKS MYH7B GALNT3 KIF4B GGT1 ATG4A FOXL1 PLEKHA4 AMOT RIMBP2 PPEF1 ATXN2L DMD CFHR3 NCOR1 EPSTI1 FAT3 SLC17A7 NRP1 PTPRU SH2D1B C2CD3 OR1D5 ODAD1 VWF C9 MTCL1 ZMYM3 CDKL5 CTBP2 PRKDC NOTCH3 ZNF106 DNAH8 ZNF618 DOK6 IFT54 ADAMTSL3 RARS2 CYP2C19 CNTN2 METAP2 RXFP1 ZNF653 GAB1 KLHL32 TFAP2A SIKE1 KCNH6 PRKAG2 ERAL1 BRMS1 SACS ATP11A FNDC1 MYORG CYP4F11 SETD3 NTRK1 SLC38A5 PSMB2 PALM2AKAP2 NUP210 CHRM5 HSH2D VCP TWIST2 SLC27A6 CAPN6 PHRF1 PTPRJ SLCO2B1 ZBTB21 VWA3B ADGRF1 ZNF22 STK33 TNFAIP6 GRIA1 IP6K3 PCSK1 NTRK3 CNTN3 FGFBP2 ALDH1L1 CAD ZBTB20 COL12A1 CYSLTR2 ASXL3 GFRA3 MADD ACKR3 DNALI1 PCDHGA2 COPA ERCC2 CLPTM1 CHRM2 SLC4A8 ZNF534 TSHZ2 ADGRL1 OR5K4 ZNF207 PYHIN1 CLPB SMAD1 SLC14A2 DLGAP5 PMS2 ODAD3 FAM170B CACNA1H VWA5B1 ELAVL2 MRPL55 LAMA4 CYB5R2 PDHA2 FER1L6 LRP2 USP11 HYAL4 CPA6 HNF4A NLRP6 CUL2 PARP11 CMKLR1 PARP8 CD36 CCZ1 HAL WDR13 L1CAM UBE2O PADI3 SGSH PCDHA3 TSGA10IP ZBTB43 AMT GRM1 APAF1 SDK2 PLEKHB1 DUS2 NLRP10 GPR173 FBXL18 SLC4A9 SNX14 SPTA1 MYO10 CORIN RP1 RETN CATSPERE IFNGR1 CDC42BPG ARHGAP32 YIPF6 FBLN2 CRAT GFI1 TRIM24 MRPL30 DSTYK PTPN3 FCGBP PIEZO2 SOAT2 RIPOR2 PAX9 ABCC4 KIAA1210 XPOT ORC1 PRR32 JAKMIP1 KCNIP1 ENOPH1 CACNA1D NOL4 ZC3H7B NPHP3 QRICH2 PLRG1 EXOC4 ZBTB5 LAT SERPINB4 STK10 TIFA ATP13A4 DMTN MBNL1 CYP2C8 DNAJC5G CPT1B BTNL8 TBC1D17 ZG16 OR2A25 NECTIN3 HIP1 SFN KRAS MLLT1 MPO ECPAS ADGRV1 PER2 ZNF572 RASGRF2 ACO1 FOXN3 SLC8A3 DNAJC8 NFATC2IP ZMIZ2 PDZD8 AGBL3 VIT FMR1 LIG1 CNTNAP2 SLC39A5 DST TEKTL1 PCDHB13 FAM32A ANO10 PCDHA4 MARCO IFNLR1 ATG2A KDM2B ASPH LRP2BP WNT9A BAHCC1 SCN5A ADAMTS20 BMP6 UNKL CNST ATCAY GABPB1 PGK2 MRPS23 MR1 NEBL SH3RF1 GMIP ZFP30 HCN3 ARHGEF17 ATP8A2 DZIP1 FBL IL1RAPL1 RTL1 PRDM12 COBL PDK4 LRRC4 FNBP1L PHGDH NOL10 POPDC1 ARPC2 SENP1 IDS LIPE ZBTB46 ADAD1 DTX3L GRIA4 CNTNAP1 SNURF MYOCD C11orf16 METTL25 CUBN VPS13D PAPOLB NFIA RRP1 EDIL3 SOHLH1 MVB12B TMC3 ASZ1 OR4K13 TP53BP1 ENPP6 NKD1 NAP1L2 HUWE1 ABCA12 ULBP1 PRSS41 DNAI1 RNF144B CAPNS2 SLC10A4 SLC1A1 ANXA2 RPS6KA6 STRC KDM5B PRKCD PTPN4 FCN1 CSPP1 YLPM1 USP28 TNNT2 OVCH1 OTUD7A ADAM22 MCF2 DENND2D DSC2 INPP5K CEP152 RBM26 ZAN ZNF391 TSPAN17 CC2D1A MME NNT LPO FGF11 PLA2G3 IZUMO1 COL5A3 PRR5L EVPL MUC7 RPL22 ZP1 RNF8 ZNF287 ARIH2 NBEA NBPF15 CYTH3 ABCB5 WDFY4 CERCAM GPR156 SMARCA1 PRKCZ AKAP10 BRSK1 DMKN TSC1 ZNF451 PAPPA2 FGF12 LAMA1 MINAR1 BTBD19 TOM1L2 ZC3H12C CYFIP1 TNC TMEM14C FN3K ARID1B RAPGEF5 ZWILCH RIT1 PCDHGB5 TAGLN3 PTCH1 WDR83 FBRS FLOT2 ABCA4 PPP3CC BAZ1B TFCP2L1 SLC25A40 PSMD13 IMPG1 UBA1 GPR18 DCSTAMP MARCHF10 KXD1 ADGRB3 PPP1R16B OR51Q1 ZDHHC11 BEND7 STARD8 POPDC3 KRTAP10-9 SCML1 CNNM4 CEP128 JAK2 TES PTPRM MRPS21 PTPN13 PHF7 FIGN RNF123 SMARCB1 BRPF3 JTB MYH1 LY75-CD302 ABCC5 TMEM181 DCP1B BICRA RELB DMXL2 ZBTB41 ZBTB39 SEMA3E PTCD3 IL27RA METTL4 DNAH6 GSAP VPS50 TAS2R13 SLC35H1 CREB1 PLEKHG3 GPR15LG TRPC7 SLC5A1 CSNK2A3 ATG16L1 GSE1 NLGN2 ARFGEF3 NFU1 NUFIP1 MANEA NOS3 HECW2 PSAPL1 RTKN NALF1 DCP2 CDK2 ATAD2 CACNA1I NUP153 HCRTR1 TMEM120B NSD2 ZFR2 FLNC ADCY8 PRR12 EXPH5 ATRN ZNF675 MAP3K8 SASH3 SCIN MRTFB PTPRT MCTP2 OPRM1 ZC3H18 SPTY2D1 MYH7 OR6P1 RALB SRCIN1 ITPR2 GRID1 SLFN5 KLHL21 ZNF341 BAIAP2L1 FBN1 NYAP2 SPON1 DCK CD101 DNMT3L DMBT1 RUBCN LGALS4 STEAP4 KCNK13 SLC29A4 CMTR1 RD3 PCDHAC1 KIR3DL1 PER3 IFIH1 POFUT2 ZC3H7A DAO KIAA1755 PUS7 DSG3 GYG2 TNFRSF21 FBXO31 DIP2C GRIPAP1 CNTNAP4 CASP8AP2 PCDH11Y DNMT1 VAC14 TRAPPC8 SEMA3D KDM1A OTOGL TRPM1 APLP1 NCOR2 BOC TNFSF12 STAT1 RFC2 RHOT2 PARP15 MAP2 IRAK3 CCDC88B SPINK5 REPIN1 BRF1 CATSPER4 MTIF2 RORA ZNF670 FLRT2 FLT3 PHACTR3 CIAO1 SYT17 MARCHF6 CNTN5 XIRP2 DSCAM PROZ ZNF92 LHX3 PAK1 OTOA KDM5C NFRKB FREM1 SULT1B1 PIK3R2 SLC36A2 TMC1 FLG CFAP70 FOXO1 GABRG2 PRKCI LYPD4 CNTN1 BEX2 PLXND1 CRYAB ANKRD30B MRGPRX1 HERC4 SCAPER MED13 ITGAD SLC15A5 UXS1 GBP7 SVOPL TRIM28 OR10Q1 PHF6 DZANK1 TRPV5 MYH13 RHBDL1 GYS2 PRDM6 CD248 ZNF778 EZH2 FBXO9 AASS EIF4A1 ABCA1 MBNL2 RETSAT ZNF765 SLC25A31 PSMG3 KCNJ12 ZNF735 COL26A1 UACA KCNN1 EHHADH SLC6A6 TMSB15A SLC16A14 EHBP1 ZNF521 TSPAN4 TMPRSS13 GATA2 FGGY RXFP3 MAP2K4 SHTN1 ZCCHC13 MSH6 GPR37L1 TMEM266 CRY1 BTBD7 EGFLAM BBS7 DCAF8L2 ATG2B RICTOR MMRN2 SAMD13 SLC2A4 TSPEAR VPS53 OR5M11 GARIN2 ZNF607 CERKL SOX6 ABCA2 G3BP2 GLI3 MIDEAS XPNPEP2 DBT LRRC4B KLHDC10 PIGT DDHD1 BCAP29 PLCG2 PAX3 PDE7B MITF ICA1L ZNF609 HIGD1C RNF207 RFX3 R3HDM2 OLFM1 CHST6 ALPP ERCC8 UGT2A3 MAP2K5 HRG PTGIS ACACA AFAP1L2 UNC13B AKAP13 TCF3 TMEM132B RB1CC1 PI4KA PSEN1 SLC22A4 DHX38 TMEM184C WDR47 PIK3C2G CCDC18 ZNF845 LETM1 MCUB MYBPH TCHH EIF4E1B PDE1A CSMD3 RNF113A CCDC60 QSER1 PLLP OTOL1 ATP2C1 KAT6B MBOAT1 BOLL UBE2G2 NOL12 MMP9 LCT NALF2 ERMARD MAB21L1 PPM1H CHIA LAMA5 LYPD6B TARBP1 C14orf180 SMARCA5 RTL9 DLG1 CPAMD8 SLC30A5 DDX41 CBS TMEM229A DNAH11 LGMN IL36A COMMD8 RGS22 HERC1 TMX4 ADPRS GUCY1A1 PRSS35 TSHZ1 F7 HLTF UNC5CL ABCB1 KLF11 USP36 EIF1AX FAT4 GREM1 GUCA1C MROH1 CHD1 CLDN16 MAU2 VPS13A ZNF121 TIGD4 PCDHA6 PSMA7 NRAS TMEM143 MACC1 CLEC1B LNP1 KRTAP1-1 SULF1 PRDM11 SRRT PIK3R1 CSF2RA MKI67 ANKMY1 TBL1Y GRAMD1C GABRB3 SNRPA TM7SF2 RGS11 PALM EIPR1 FAM184A TIAL1 LRRC42 HECW1 TRPM4 NBPF9 PCDHB7 WDR88 GRK1 PIK3R4 DENND4C NLRP8 ERCC4 KPNB1 OR4S1 RPL3L DPF2 DAAM2 COL1A2 TTC21B KCNK2 ZNF445 ST6GALNAC2 CHIT1 ATP6V0A4 CHST10 ZFYVE28 GLT1D1 PSME4 FRA10AC1 ADAM32 LRTOMT KIAA1328 NEFM CACNA1E TRIP12 CST7 PKHD1L1 SMCHD1 NRXN1 FLRT1 APOBEC3B TMEM215 CCDC136 RPA1 ENOSF1 SYNE1 RRAGB RNPS1 PRKD1 FHL5 USP6 B3GNT7 RPGRIP1 HEPH PHF2 CDH18 ACOT7 TGFBR3 GPR180 BIN1 SLC40A1 FAF2 PRKCG ZFYVE26 IL1A CALN1 DCAF1 CSMD1 ZNF101 RBM11 VPS26C LRRK1 KCNC1 DSG2 CYP2A6 TRPC4AP HCN4 TMPRSS3 UNC45A AGT CACNA1C DNAH7 RNF19B ATP1B3 KRT19 TRIO ASPM BBS9 TCF12 TBX2 TMF1 RNF148 ABCC2 DPYS HSPB7 SPG11 INSYN2A CALCA ZNF623 FNIP2 USH2A SLC9A1 GJB3 ITLN2 JMJD1C ITGB2 MYO1H SCAI
Column: ncomms7604-s3.xls-Sheet1-Unnamed_1
Caption: Supplementary Data 2SNVs and Indels of all 20 trios in this study

Genes (6): PAX5 CREBBP NRAS NT5C2 KRAS JAK2
Column: ncomms7604-s6.xls-Sheet1-Unnamed_1
Caption: Supplementary Data 5Ten tumors that have multi-subclonal mutations in the same gene

Genes (7): CENPE PRKD1 JAK2 PRKN KRAS RFPL4B FBL
Column: ncomms7604-s8.xls-Sheet1-Supplementary_Data_7_Detection_of_mutant_allele_in_remission_DNA_in_case_PAPSPN
Caption: Supplementary Data 7Detection of mutant allele in remission DNA in case PAPSPN

Paper: PMC4377644
